Paper: PMC9329605
Source: Rummagene, which extracts columns of genes from supplementary tables. Genes are given as human symbols even where the study used another organism, and not in the table's order.

Column: Data_Sheet_1.docx-0-Unnamed_0
Caption: analysis because its area under curve (AUC) was the highest among the hub genes (**Supplementary Figure 1**)  Click here for additional data file
Genes (179): ABTB2, ACTA1, ADAM21, ADCY6, ALPK3, ALYREF, ANGPTL2, ARAP1, ASB11, ASPN, ATP13A3, ATP1B4, ATP6V0E2, B3GALT2, BCL6, BGN, BMP7, BNIP3, C16orf54, C1QA, C1QB, CASQ1, CCND1, CDH2, CEBPD, CES2, CHGB, CHST11, CLC, CLCN3, CLIC4, COL15A1, COL1A1, COL1A2, COL21A1, COL3A1, COL4A1, COL4A2, COL5A1, COL5A2, COLEC11, COLQ, COMP, CORO1A, CPLX1, CRLF1, CRTAC1, CXCL12, CXCR2, CXCR4, CYP8B1, DGKI, DHRS9, DIRAS3, DNAJA4, DNAJB4, DNER, DOK5, DPT, DPYSL4, EGLN3, EGR1, ENO2, ESM1, ETV5, EVI2B, FAM216B, FCER1G, FCGBP, FGF1, FHL1, FHL2, FIBP, FRZB, GGT5, GLG1, GPR34, GPX1, GRIP2, HBA2, HEY1, HK2, HLA-DRA, HOOK2, HSP90AB1, HSPA2, IGFBP2, IGFBP3, KCNIP4, KCNJ4, KRT38, LAPTM5, LBH, LDAF1, LOXL1, LRRC2, LTBP1, LTBP2, MAP3K7CL, MARCHF3, MIF, MLF1, MNDA, MOCS2, MPV17, MTCL1, MXRA5, MYRIP, NCF2, NES, NINL, NPC2, NPPB, NPR3, NRAP, ODC1, ODF2, OSTF1, OXCT1, P2RX5, PCDH20, PCP4, PCSK1N, PDGFD, PHLDA1, PLAG1, PLEKHO1, POPDC3, PPBP, PRICKLE1, PRPH2, PXDN, QPCT, RABAC1, RCAN1, RELN, RGS18, RGS2, RGS4, RNASEH2C, RNF216, RPL3L, RPS6KA2, S100A12, S100A8, S100A9, SERPINE2, SERPINH1, SLC25A5, SLC6A16, SLC6A6, SNAI2, SPP1, SPRY4, ST3GAL1, ST8SIA2, SUSD4, SUZ12, TBC1D2, TGFB1I1, TGFBI, THBS2, THY1, TIMP1, TMEM45A, TNFSF13, TNNT1, TP53INP2, TRIM71, TYROBP, UBE2M, USP54, WASHC2C, WIPI1, YKT6, YWHAQ, ZBTB6, ZFP92, ZNF738

Column: Data_Sheet_1.docx-1-Gene
Caption: analysis because its area under curve (AUC) was the highest among the hub genes (**Supplementary Figure 1**)  Click here for additional data file
Genes (146): ABTB2, ACTA1, ADCY6, ALPK3, ALYREF, ARAP1, ASB11, ASPN, ATP1B4, ATP6V0E2, B3GALT2, BCL6, BGN, BMP7, BNIP3, C1QA, C1QB, CASQ1, CCND1, CDH2, CEBPD, CES2, CHGB, CHST11, CLCN3, CLIC4, COL15A1, COL1A1, COL1A2, COL21A1, COL3A1, COL4A1, COL4A2, COL5A1, COL5A2, COLEC11, COMP, CORO1A, CPLX1, CRLF1, CXCL12, CXCR2, CXCR4, CYP8B1, DGKI, DHRS9, DNAJA4, DNAJB4, DNER, DOK5, DPYSL4, EGLN3, EGR1, ENO2, ETV5, EVI2B, FCER1G, FGF1, FHL1, FHL2, FRZB, GGT5, GLG1, GPR34, GPX1, GRIP2, HBA2, HEY1, HLA-DRA, HSP90AB1, HSPA2, IGFBP2, IGFBP3, KCNIP4, KCNJ4, KRT38, LAPTM5, LOXL1, LTBP1, LTBP2, MIF, MLF1, MNDA, MOCS2, MPV17, MXRA5, MYRIP, NCF2, NINL, NPC2, NPPB, NPR3, NRAP, ODC1, ODF2, OSTF1, OXCT1, P2RX5, PCDH20, PDGFD, PHLDA1, PLAG1, PLEKHO1, PPBP, PRICKLE1, PXDN, QPCT, RCAN1, RELN, RGS18, RGS2, RGS4, RNF216, RPL3L, RPS6KA2, S100A12, S100A8, S100A9, SERPINE2, SERPINH1, SLC25A5, SLC6A16, SLC6A6, SNAI2, SPP1, ST3GAL1, ST8SIA2, SUZ12, TBC1D2, TGFB1I1, TGFBI, THBS2, THY1, TIMP1, TNFSF13, TNNT1, TP53INP2, TRIM71, TYROBP, UBE2M, USP54, WIPI1, YKT6, YWHAQ, ZFP92, ZNF738
